Paper: PMC4718657
Source: Rummagene, which extracts columns of genes from supplementary tables. Genes are given as human symbols even where the study used another organism, and not in the table's order.

Column: pone.0147039.s004.xlsx-Sheet1-Table_S1_Four_diversity_indices_were_calculated_from_each_salivary_sample
Caption: caries and caries-free subjects were did not significantly differ between healthy and caries subjects (**S1 Table**)  Four diversity indices were calculated from each salivary sample.(XLSX)  Click here for additional data file
Genes (11): C12orf57, C2, C3, C4A, C5, C6, C7, C9, H1-0, HMX1, RLN2
